Paper: PMC8438057
Gene lists read by software from the paper's tables and supplementary files (Rummagene). Names were converted to human gene symbols, whatever the organism studied; row order is not kept.

Column: 41467_2021_25403_MOESM4_ESM.xlsx-Fig2C-Unnamed_0
Genes (6): ATM, BCL11A, BIRC3, NFKB2, REL, TP53

Column: 41467_2021_25403_MOESM4_ESM.xlsx-Fig_2D-Unnamed_0
Genes (16): ARL11, CAB39L, DHRS12, EBPL, FNDC3A, ITM2B, KCNRG, KPNA3, PHF11, RB1, RCBTB1, RCBTB2, RNASEH2B, SETDB2, SPRYD7, TRIM13

Column: 41467_2021_25403_MOESM4_ESM.xlsx-Fig_3A-Unnamed_0
Genes (7): MLH1, MLH3, MSH2, MSH3, MSH6, PMS1, PMS2

Column: 41467_2021_25403_MOESM4_ESM.xlsx-Fig_3B-Unnamed_0
Genes (11): APEX1, APEX2, FEN1, LIG1, MBD4, MPG, OGG1, PARP1, PCNA, UNG, XRCC1

Column: 41467_2021_25403_MOESM4_ESM.xlsx-Fig_3C-Unnamed_0
Genes (15): DDB1, DDB2, ERCC1, ERCC2, ERCC3, ERCC4, ERCC5, ERCC6, ERCC6L, ERCC8, RAD23A, RAD23B, XAB2, XPA, XPC

Column: 41467_2021_25403_MOESM4_ESM.xlsx-Fig_3D-Unnamed_0
Genes (28): APLF, APTX, BLM, BRCA1, BRCA2, CHEK1, DMC1, H2AX, HUS1, LIG1, MDC1, MRE11, NBN, NHEJ1, PARP3, RAD21, RAD50, RAD51, RAD51B, RAD51C, RAD52, RAD54L, RPA1, XRCC2, XRCC3, XRCC4, XRCC5, XRCC6

Column: 41467_2021_25403_MOESM4_ESM.xlsx-Fig_4A-Unnamed_0
Genes (9): CXCL8, IL10, IL6, NFKB1, NFKB2, REL, RELA, RELB, TNF

Column: 41467_2021_25403_MOESM4_ESM.xlsx-Fig_4B-Unnamed_0
Genes (19): FOXA1, FOXA2, FOXC2, FOXD3, FOXF1, FOXO3, FOXQ1, GATA4, GATA6, HMGA2, KLF8, PRDX1, SNAI1, SNAI2, SOX9, TWIST1, ZEB1, ZEB2, ZNF703

Column: 41467_2021_25403_MOESM4_ESM.xlsx-Fig_4D-Unnamed_0
Genes (12): DOT1L, EHMT2, EZH2, KMT2C, KMT5A, NSD1, NSD2, NSD3, SETD7, SMYD2, SMYD3, SUV39H2

Column: 41467_2021_25403_MOESM4_ESM.xlsx-Fig_S1F-Unnamed_0
Genes (98): ACADM, ACSM3, ADNP2, AEBP1, ANAPC16, ANXA4, APOD, ATL3, B4GALT5, CABLES1, CAMK2A, CHMP2B, CR1, CTLA4, CXCL8, CYBB, CYRIA, DBF4, DCLK2, EBF1, EGR1, EIF2AK3, ELL2, FCRL1, FCRL3, FCRLA, FGL2, FIG4, FMOD, FOSB, FYTTD1, GAB1, GABARAPL1, GNPDA2, GNPTAB, GOLGA8B, GOLPH3L, H2AC12, H2AC4, H2BC18, HDHD2, ICOSLG, IFI30, IL13RA1, IL6ST, INPP5F, KLF3, KPNA3, LARS1, LEF1, LMBR1, LPAR3, LRCH1, LYZ, MAFG, MAP3K8, MBOAT1, MCUB, MFHAS1, MLXIP, MSMO1, MYC, NDRG3, NDUFC2, NR4A2, NR4A3, NRIP1, OAS1, OAS2, PCMTD1, PDGFD, PFN2, PLK2, PRKCH, RARA, RO60, RPL36AL, SAGE1, SAMD9L, SH3PXD2A, SIK1, SKAP2, SLAMF6, SLC16A6, SLC2A3, SLC7A5, SRRD, STAT2, SYAP1, TES, TESC, TEX14, TGFBR3, THAP12, TMEM254, UBLCP1, UGDH, USP24

Column: 41467_2021_25403_MOESM4_ESM.xlsx-Fig_S2C-Unnamed_0
Genes (35): ASXL1, BAZ2A, BIRC3, BRAF, BRCC3, CARD11, CHD2, CHEK2, DDX3X, DYRK1A, EGR2, ELF4, FAM50A, FBXW7, GNB1, H1-4, H1-5, IGLL5, IKZF3, IRF4, KRAS, MAP2K1, MED12, MYD88, NRAS, NXF1, POT1, PTPN11, RPS15, SAMHD1, TRAF2, TRAF3, XPO1, XPO4, ZMYM3

Column: 41467_2021_25403_MOESM4_ESM.xlsx-Fig_S2D-Unnamed_0
Genes (5): BCL6, CHEK2, FBXW7, POT1, RPS15

Column: 41467_2021_25403_MOESM4_ESM.xlsx-Fig_S3A-Unnamed_0
Genes (11): BCL2, CCND1, CCND2, CCND3, CDK4, CDK6, CDKN1A, CDKN1B, CDKN2A, CDKN2B, MDM2

Column: 41467_2021_25403_MOESM4_ESM.xlsx-Fig_S3B-Unnamed_0
Genes (20): HRAS, KRAS, MAP2K3, MAP2K6, MAP3K7, MAPK1, MAPK9, MAPKAP1, MTOR, NRAS, PIK3AP1, PIK3C3, PIK3CA, PIK3CB, PIK3CD, PTEN, RAF1, RICTOR, RPTOR, TSC2

Column: 41467_2021_25403_MOESM4_ESM.xlsx-Fig_S3C-Unnamed_0
Genes (15): CARM1, CSE1L, PRMT1, PRMT2, PRMT3, PRMT5, PRMT6, PRMT7, PRMT8, XPO1, XPO4, XPO5, XPO6, XPO7, XPOT

Column: 41467_2021_25403_MOESM4_ESM.xlsx-Fig_S3G-Unnamed_0
Genes (5): CAMTA1, CASZ1, CHD5, KIF1B, TP73

Column: 41467_2021_25403_MOESM4_ESM.xlsx-Fig_S3L-Unnamed_0
Genes (11): AICDA, APOBEC1, APOBEC2, APOBEC3A, APOBEC3B, APOBEC3C, APOBEC3D, APOBEC3F, APOBEC3G, APOBEC3H, APOBEC4

Column: 41467_2021_25403_MOESM4_ESM.xlsx-Fig_S5A-Unnamed_0
Genes (63): ADAM12, BMP1, CADM1, CALD1, CCN2, CDH11, CDH2, CDH6, COL11A1, COL12A1, COL16A1, COL1A1, COL1A2, COL3A1, COL4A1, COL4A2, COL5A1, COL5A2, COL5A3, COL6A2, COL6A3, COL7A1, COL8A2, COMP, CTHRC1, DST, ECM1, ECM2, ELN, FAP, FBLN1, FBLN2, FBLN5, FBN2, FGF2, FLNA, FMOD, FN1, ITGA2, ITGAV, ITGB1, ITGB3, LAMA1, LAMA2, LAMA3, LAMC2, MMP1, MMP14, MMP2, MMP3, MXRA5, NID2, SDC1, SDC4, THBS1, THBS2, TNC, TNFAIP3, TNFRSF11A, TNFRSF12A, VCAM1, VCAN, VEGFA

Column: 41467_2021_25403_MOESM4_ESM.xlsx-Fig_S5B-Unnamed_0
Genes (52): ACHE, ACTC1, CAMK2B, CHRNA1, CHRNB1, CHRNG, CKB, CKM, CKMT2, CTF1, DMD, DMPK, MB, MEF2A, MEF2C, MEF2D, MRAS, MYBPC3, MYBPH, MYF6, MYH1, MYH11, MYH2, MYH3, MYH4, MYH7, MYH8, MYH9, MYL1, MYL11, MYL2, MYL3, MYL4, MYL6B, MYL7, MYLK, MYO1C, MYOG, MYOM1, MYOM2, MYOZ1, SGCA, TCAP, TNNC1, TNNC2, TNNI1, TNNI2, TNNT1, TNNT2, TNNT3, TPM2, TPM3

Column: 41467_2021_25403_MOESM4_ESM.xlsx-Fig_S5C-Unnamed_0
Genes (20): FOXA1, FOXA2, FOXC2, FOXD3, FOXF1, FOXO3, FOXQ1, GATA4, GATA6, HMGA2, NFKB1, NFKB2, RELA, RELB, SNAI1, SNAI2, SOX9, TNF, TWIST1, ZNF703

Column: 41467_2021_25403_MOESM4_ESM.xlsx-Fig_S5D-Unnamed_0
Genes (16): AXL, DDR1, EGFR, ERBB2, ERBB3, ERBB4, FGFR2, FGFR3, FGFR4, FLT4, KDR, KIT, LTK, MET, RET, TIE1

Column: 41467_2021_25403_MOESM4_ESM.xlsx-Fig_S5H-Unnamed_0
Genes (5): ATM, TP53, TP63, TWIST1, ZEB1

Column: 41467_2021_25403_MOESM4_ESM.xlsx-Fig_S6D-Unnamed_0
Genes (10): HDAC1, HDAC10, HDAC2, HDAC3, HDAC4, HDAC5, HDAC6, HDAC7, HDAC8, HDAC9

Column: 41467_2021_25403_MOESM4_ESM.xlsx-Fig_S6G-Unnamed_0; 41467_2021_25403_MOESM4_ESM.xlsx-Fig_S6H-Unnamed_0
Genes (69): ANXA4, APOD, AREG, BANK1, BIN2, CABLES1, CCL28, CD1C, CD200, CTLA4, CYBB, CYRIA, DCLK2, EBF1, ELK3, EPB41L2, FAXDC2, FCRL3, FMOD, FOSL2, FRY, GLIPR1, GPR160, GPR183, GTSF1L, HSPA1A, HSPA1B, IFI30, IL13RA1, INPP5F, ITGA4, ITM2C, KLF3, LEF1, LGMN, LILRA4, LMO7, LY86, LYZ, MAP3K8, MYC, NEDD4L, NOTCH2, NR3C2, PDGFD, PFN2, PIP5K1B, PLAC8, PLEKHA1, PLXNC1, POF1B, PRKCH, PTK2, SAMHD1, SERINC5, SGK1, SH3PXD2A, SIGLEC6, SLC16A4, SLC2A3, SLC4A7, SMAD3, SMIM14, SORL1, TFDP1, TGFBR3, TRIO, TRPS1, VSIG1

Column: 41467_2021_25403_MOESM4_ESM.xlsx-Fig_S6I-Unnamed_0
Genes (19): CHD1, CHD2, CHD3, CHD4, CHD5, CHD6, CHD8, CHD9, HDAC1, HDAC10, HDAC11, HDAC2, HDAC3, HDAC4, HDAC5, HDAC6, HDAC7, HDAC8, HDAC9
